Paper: PMC10902383
Source: Rummagene, which extracts columns of genes from supplementary tables. Genes are given as human symbols even where the study used another organism, and not in the table's order.

Column: 41598_2024_55086_MOESM1_ESM.pdf-0-Gene
Genes (23): OLR1, PCK1, PCK2, PDPK1, PLIN1, PLTP, PPARA, PPARD, PPARG, RXRA, RXRB, RXRG, SCD, SCD5, SCP2, SLC27A1, SLC27A2, SLC27A4, SLC27A5, SLC27A6, SORBS1, UBC, UCP1
